Paper: PMC8053990
Source: Rummagene, which extracts columns of genes from supplementary tables. Genes are given as human symbols even where the study used another organism, and not in the table's order.

Column: pnas.2017176118.sd04.xlsx-Table_4-_Human-Xenopus_Links-Unnamed_0
Genes (85): FLOT1, TUBB, ABCF1, RPS18, NFKBIL1, DDX39B, PSMB8, PPP1R10, SLC44A4, C6orf136, B3GALT4, NOTCH4, ATF6B, CUTA, RGL2, FKBPL, SLC39A7, CSNK2B, MRPS18B, MDC1, CCHCR1, AGPAT1, VWA7, LSM2, ZBTB12, TAPBP, SKIC2, GNL1, RXRB, ZBTB9, HLA-DQB1, CYP21A2, PSMB9, C4B, WHR1, BRD2, KIFC1, GABBR1, C2, ATP6V1G2, LTA, COL11A2, EHMT2, PBX2, SYNGAP1, HLA-DMA, HLA-DMB, PRRT1, DAXX, GPANK1, NEU1, APOM, VPS52, TAP2, CLIC1, CFB, MSH5, OR5V1, NRM, VARS1, TAP1, PRRC2A, TNF, DDR1, TNXB, PFDN6, HLA-DQA1, PHF1, BAG6, WDR46, TCF19, PPT2, DHX16, ABHD16A, HSD17B8, RNF5, RING1, PPP1R18, LTB, EGFL8, NELFE, ZBTB22, DDAH2, ATAT1, DXO

Column: pnas.2017176118.sd02.xlsx-Table_2-_Axolotl-Human_Links-Unnamed_0
Genes (90): NCR3, SKIC2, TRIM69, TRIM39, NELFE, DDR1, MSH5, PPP1R10, FLOT1, HLA-DRB1, KIFC1, RXRA, TNXB, GNL1, SYNGAP1, C6orf47, LTB, COL11A2, ABCF1, MDC1, AGPAT1, ATP6V1G2, MRPS18B, PPP1R11, EHMT2, HSPA1L, CCHCR1, PRRT1, WHR1, PFDN6, TCF19, BAG6, TRIM27, NFKBIL1, SLC44A4, POU5F1, TNF, WDR46, RNF2, TAP1, HLA-A, VPS52, C2, TAPBP, MUC21, NRM, DHX16, HLA-DMA, PPP1R18, VARS1, AIF1, CSNK2B, DXO, ATF6B, ABCB9, LTA, PPT2, NOTCH4, ZBTB12, ZBTB9, PBX2, ATAT1, PRRC2A, TUBB, RPS18, BRD2, HSD17B8, C4B, PHF1, ABHD16A, ZBTB22, DDX39B, HLA-DMB, RGL2, CUTA, GABBR1, CYP21A2, CFB, VWA7, GPANK1, HSPA1A, PSMB8, DAXX, TRIM17, TRIM75, CLIC1, SLC39A7, RNF5, APOM, NEU1

Column: pnas.2017176118.sd03.xlsx-Table_3-_Axolotl-Xenopus_Links-Unnamed_0
Genes (85): COL11A2, DHX16, SLC44A4, PPT2, LY6G6D, HLA-DMB, TAP1, HLA-DRB1, NOTCH4, CRAT, ABCF1, TUBB, RNF2, MSH5, VPS52, TAPBP, RGL2, CFB, DAXX, BRD2, SH3BP5L, ZBTB9, WDR46, PRRC2A, HLA-DMA, NRM, PHF1, DDR1, GPSM1, NFKBIL1, C6orf47, ABHD16A, DDX39B, ZBTB22, TCF19, MDC1, WHR1, LTA, DXO, ATP6V1F, GNL1, TNXB, RXRA, SLC39A7, LTB, TRIM75, KIFC1, ZBTB12, AGPAT1, MRPS18B, RPS18, CSNK2B, PFDN6, ATP6V1G2, GPANK1, EHMT2, ATAT1, BAG6, CUTA, C2, ATF6B, PBX2, CCHCR1, HSD17B8, PPP1R10, APOM, RNF5, CLIC1, CYP21A2, VWA7, TNF, ABCB9, VARS1, PSMB7, NELFE, RGS3, SKIC2, C4B, FLOT1, PDE4DIP, GABBR1, PRRT1, PSMB8, CENPA, NEU1

Column: pnas.2017176118.sd01.xlsx-Table_1-_Axolotl_MHC-Unnamed_0
Genes (131): SAPCD2, ABCF1, RNF2, PPP1R18, PHF1, RXRA, GABBR1, ZBTB12, PTGES, HLA-DMB, SKIC2, HARBI1, CRAT, MRPS18B, TAPBP, LTB, TMEM268, DDX39B, TRIM75, NRM, BTN2A1, TUBB, BTN2A2, DXO, HLA-DMA, MSH5, CENPA, B3GALT9, MUC21, ABO, SRSF2, GNL1, C6orf47, SH3BP5L, GPSM1, PSMB7, TRAF3, SEC22B, TAP1, CCN2, EHMT2, HSPA1L, HSPA1A, PPP1R11, BRD2, HSD17B8, ATP6V1G2, TRIM69, TBCE, APOM, CCHCR1, BTN3A1, HLA-DRB1, TRIM27, AGPAT1, CYP21A2, DHX16, PRRC2A, ABCB9, PPT2, NFKBIL1, ATP6V1F, POU5F1, WHR1, MGAT1, ABHD16A, FLOT1, BTN3A3, C4B, ACTC1, PBX2, TRIM17, C2, SF3B1, NCR3, NEU1, COL11A2, SLC44A4, PFDN6, MDC1, OLFML2B, TNF, VARS1, CHST6, ERVW-1, CLIC1, LY6G6D, CUTA, YJU2B, NMRAL1, ATAT1, VWA7, KIAA1586, RGS3, CFB, VPS52, BAG6, PPP1R10, ATF6B, KIFC1, HLA-A, TCF19, SYNGAP1, PRRT1, AIF1, NOTCH4, RPS2, ZBTB9, PDE4DIP, RTL1, NELFE, TRIM39, LTA, RGL2, RPS18, WDR46, PSMB8, TNXB, SLC39A7, CSNK2B, DDR1, GALNT6, HEBP2, GPANK1, ZBTB22, KLHL20, RPL17-C18orf32, DAXX, RNF5, CCN1, BTN1A1
